Paper: PMC11545295
Source: Rummagene, which extracts columns of genes from supplementary tables. Genes are given as human symbols even where the study used another organism, and not in the table's order.

Column: ijms-25-11369.nxml-Table_4-Unnamed_0
Genes (7): CXCL1, IL6, VCAM1, CXCL6, CXCL8, C3, MMP1

Column: ijms-25-11369.nxml-Table_5-Gene
Genes (8): CXCL8, VCAM1, IL6, CXCL1, CXCL6, C3, NTN4, MMP1
